Source: Rummagene, which extracts columns of genes from supplementary tables. Genes are given as human symbols even where the study used another organism, and not in the table's order.

Genes (89): ACTB, ADGRB1, AKT1, ANG, ANGPT1, ANGPT2, ANGPTL4, ANPEP, B2M, CCL11, CCL2, CCN2, CDH5, CNMD, COL18A1, COL4A3, CXCL1, CXCL10, CXCL5, CXCL6, CXCL8, CXCL9, EDN1, EFNA1, EFNB2, EGF, ENG, EPHB4, ERBB2, F3, FGF1, FGF2, FGFR3, FLT1, FN1, GAPDH, HGF, HIF1A, HPRT1, HPSE, ID1, IFNA1, IFNG, IGF1, IL1B, IL6, ITGAV, ITGB3, JAG1, KDR, LEP, MDK, MMP14, MMP2, MMP9, NOS3, NOTCH4, NRP1, NRP2, PDGFA, PECAM1, PF4, PGF, PLAU, PLG, PROK2, PTGS1, RPLP0, S1PR1, SERPINE1, SERPINF1, SPHK1, TEK, TGFA, TGFB1, TGFB2, TGFBR1, THBS1, THBS2, TIE1, TIMP1, TIMP2, TIMP3, TNF, TYMP, VEGFA, VEGFB, VEGFC, VEGFD
Column: Table_1.xlsx-Sheet1-Unnamed_1
Caption: and control plates was less than 1. The PCR array listed 84 angiogenesis-related genes (**Supplementary Table 1**)  Click here for additional data file

Genes (19): ANGPT1, ANGPT2, CD34, ENG, FN1, GAPDH, HIF1A, KDR, LYVE1, PDGFA, PDGFB, PECAM1, PGF, TEK, TGFB1, TGFB2, VEGFA, VEGFB, VEGFC
Column: fonc-12-875219.nxml--Gene_Symbol
Caption: probes, plasmid DNA templates, and their corresponding qPCR standard curve parameters are provided in **Table 2**  Genes, TaqMan® Probes, and qPCR Standard Curve PerformanceTemplateANGPT1ANGPT2CD31CD34ENGFN1HIF1AKDRLYVE1PDGFAPDGFBPGFTEKTGFB1TGFB2VEGFAVEGFBVEGFCGAPDH

Paper: PMC9117625
